Gene lists read by software from the paper's tables and supplementary files (Rummagene). Names were converted to human gene symbols, whatever the organism studied; row order is not kept.

Genes (20): MAPK8, PTGS2, MAPK1, AR, AKT1, ALB, EP300, NOS3, PPARG, ESR1, APP, CASP3, MMP9, TP53, EGFR, MMP2, CCND1, VEGFA, HSP90AA1, JUN
Column: BMRI2020-8887982.nxml--Target_name
Caption: shows the top 20 targets of ZR and CR against tumors (Figure 3 and **Table 1**)  Top 20 hub targets of Zingiberis rhizoma (ZR) and Coptidis rhizoma (CR) against tumors obtained from the protein–protein interaction networkAKT1ALBTP53VEGFAEGFRMAPK1CASP3JUNESR1PTGS2CCND1MMP9MAPK8EP300HSP90AA1PPARGNOS3APPARMMP2

Paper: PMC7781700
